Paper: PMC11178478
Gene lists read by software from the paper's tables and supplementary files (Rummagene). Names were converted to human gene symbols, whatever the organism studied; row order is not kept.

Column: v319.xml-Table_1-Gene
Genes (10): ALG1, DNMT1, DNMT3A, DNMT3B, GAPDH, HAT1, HDAC1, MBD4, OGG1, PARP1
